Paper: PMC3896774
Gene lists read by software from the paper's tables and supplementary files (Rummagene). Names were converted to human gene symbols, whatever the organism studied; row order is not kept.

Column: ncomms3977-s3.xlsx-Sheet1-Supplementary_Data_2
Caption: Supplementary Data 2Genes that are downregulated = 5-fold in A2780-p181a cells compared to their A2780-pBABE control cells. Genes in the table are labelled by gene name and Refseq #
Genes (597): ABHD2, ABHD6, ABHD8, ACD, ACHE, ACRV1, ACSM3, ACTA2, ACTL8, ACTR3C, ACTR5, ACVR1B, ACVR2A, ACVR2B, ADAM22, ADAMTS5, ADD2, ADPRS, AFDN, AFG2B, AFTPH, AGAP1, AIF1L, AKAP5, AKR1C2, ALDH6A1, AMH, AMIGO1, AMY1A, AMY1B, ANK1, ANKRD13C, APOO, APPL2, ARCN1, ARHGAP28, ARID5A, ARL4A, ARL4D, ARMC5, ARMCX1, ARSD, ARSG, ART5, ASPH, ASRGL1, ASS1, ATF3, ATF5, ATP7B, ATPAF1, ATXN7L1, AURKC, AZU1, BAIAP2L2, BAZ2B, BCLAF3, BDH2, BDNF, BEND6, BIN1, BLTP3A, BTBD6, C12orf43, C1orf162, C2CD4C, C2orf76, C5, CA12, CAB39L, CACHD1, CACNA1G, CAMK2N1, CAMTA2, CAPN10, CAPS, CARD14, CARF, CASP8AP2, CATIP, CBL, CBLN2, CC2D1B, CCDC88B, CCN5, CCNE2, CD47, CD74, CD83, CDK20, CDK7, CDKN2A, CDRT4, CENPA, CEP104, CFAP251, CHDH, CHMP4C, CIMAP1D, CISH, CKM, CLBA1, CLCN5, CLEC2D, CLEC4A, CLIC2, CMTM2, CPE, CPZ, CRACR2B, CRYL1, CSF1, CSF2RA, CSGALNACT2, CSPG4, CSPG5, CTU1, CWF19L2, CYB5R5, CYFIP2, CYGB, CYLD, DCDC2B, DENND3, DEPDC5, DIS3L2, DLG2, DMKN, DMXL1, DNAJB12, DNAJC12, DNASE1, DNHD1, DPF1, DPP8, DRC10, DSEL, DTWD2, DTX3L, DUS3L, DUSP28, DUSP9, DYRK4, E2F8, EDIL3, EFNB1, ELMOD3, ELOVL4, ENG, EXOSC2, EXTL1, EZH1, F2R, FAAP24, FAM163A, FAM168A, FAM219A, FAS, FBXO3, FCRLB, FERMT3, FGD3, FGF1, FGL2, FITM1, FNDC8, FOSB, FOXC1, FOXH1, FSD1L, FUT7, G2E3, GAL3ST1, GAPDHS, GCLC, GFPT1, GGACT, GGN, GGT1, GJA9, GJB3, GKAP1, GLB1L, GLCCI1, GLMP, GLUL, GLYATL2, GM2A, GNAQ, GNG7, GNL3L, GNRHR, GORAB, GPN3, GPR146, GPR68, GPRASP1, GPRASP3, GPRIN1, GRAMD1C, GSDME, GTPBP10, GYG2, H2AC13, H2BC21, H3C13, H4C9, HAS3, HDAC5, HDAC9, HECTD2, HHEX, HMBOX1, HPS5, HSPB1, IDI2, IDS, IER5, IFFO1, IFT122, IGDCC3, IKZF2, IL1RAPL2, INCA1, INF2, INHBC, IQSEC2, IRAK4, IRX5, ISLR, ISM2, ITGA7, ITPK1, JAM2, KCNH2, KCNIP2, KCNMB4, KCNQ5, KDM4D, KDM6B, KERA, KIAA0513, KIF4B, KIF5C, KRABD4, KREMEN1, L1TD1, LCA5, LCNL1, LCORL, LEMD2, LGALS3, LIAS, LIN28A, LIPT1, LMLN, LMX1B, LPAR5, LRP1, LRRC25, LRRC49, LRRC8C, LSMEM2, LTB4R2, LTV1, LYPD1, MAD2L1BP, MAFK, MAGIX, MAP4K1, MAPK13, MAPK9, MBD3L3, MED7, MEIS2, MEIS3, METTL25, METTL6, MEX3C, MGAT5B, MID2, MLF1, MMP17, MORN1, MOXD1, MPPED2, MRPL47, MTF1, MTHFSD, MTRF1L, MUC1, MUTYH, MVB12B, MXD1, MXI1, MYCL, MYLIP, MYLK, MYO6, MYRF, NAA16, NAA25, NAGS, NDRG4, NDUFS1, NEDD4L, NELL2, NIPA1, NKD2, NLRP10, NOX4, NPAT, NPEPL1, NPY1R, NRIP3, NRL, NSUN6, NTS, NTSR1, NUDT18, NUDT19, NXNL1, OPRL1, OR2D2, OR2H2, OR4F16, OSBP2, OSBPL8, P2RX5, P2RX6, P2RY2, PACS1, PALLD, PANX2, PAQR6, PARP9, PARS2, PATJ, PCDH1, PCDH10, PCDH7, PCDHA7, PCDHA9, PCDHAC2, PCDHGA4, PCDHGB5, PCYT1B, PDE1A, PDE4DIP, PDIA5, PDIK1L, PDPK1, PER3, PIGA, PIK3C2A, PILRA, PINK1, PJVK, PLAAT4, PLAGL1, PLEKHA3, PLEKHB1, PLIN3, PLPPR2, PMS1, POC5, POLB, POPDC2, POTEE, POU3F4, PPARD, PPIE, PPP1R9A, PPP2R2B, PPP2R5A, PRDM11, PRICKLE3, PRKCB, PRMT3, PRR22, PRR7, PRSS27, PSTK, PTAFR, PTCD2, PTP4A3, PWWP2A, PWWP3B, PYCARD, QDPR, QSOX1, R3HDM1, RAB11FIP2, RAB17, RAB28, RABL3, RASA3, RBBP8, RDM1, RECQL5, RELB, RFPL1, RFX2, RFX3, RFX7, RHOBTB2, RHOT1, RIBC1, RILP, RIMKLA, RIOX2, RIPOR3, RNF19A, RNF19B, RNF38, RNFT2, ROM1, RPA4, RRAGB, RSPH3, RSRC1, RTKN2, RUNDC3A, SALL2, SBK1, SCG5, SCN7A, SCYL3, SEC61A2, SEMA4D, SEMA6D, SENP8, SEPSECS, SERPINI1, SERTM1, SH2D2A, SH3BP4, SH3BP5, SH3RF2, SIKE1, SKAP1, SLC16A8, SLC1A3, SLC25A53, SLC2A10, SLC2A12, SLC30A3, SLC31A2, SLC38A3, SLC38A6, SLC39A5, SLC40A1, SLC5A2, SLC67A2, SLITRK4, SMAD7, SMAD9, SMAGP, SMC6, SNX18, SOWAHA, SP110, SPHK1, SPINT2, SRC, SRGAP3, SS18L1, ST3GAL6, STAG2, STK17B, STK33, STK38L, STOX1, STRA6, SUPT20H, SWT1, SYNJ2, SYTL4, TAF2, TAS2R31, TAS2R46, TBC1D15, TCAIM, TCIM, TCP11L2, TEF, TFCP2, THNSL1, THSD1, TIRAP, TLE3, TMCO4, TMEM131, TMEM169, TMEM177, TMEM25, TMEM44, TMEM67, TMEM87B, TMEM88, TMOD4, TNK1, TNNI3, TP53INP2, TP53TG5, TP73, TPCN2, TRIM45, TRIQK, TRNT1, TRPT1, TRPV1, TSC2, TSPAN12, TSPYL2, TSTD1, TTBK2, TTC21A, TTC9C, TULP4, TXNL4B, TYW2, UQCC5, URGCP, USF3, USP17L2, USP37, UST, VAC14, VANGL1, VCAN, VEPH1, VPS13C, VPS18, VRK2, VTI1A, VWDE, WDHD1, WDR17, WDR25, WDR7, WDR89, WDSUB1, XPA, YPEL5, ZBTB18, ZBTB21, ZBTB41, ZBTB6, ZBTB8B, ZC3H10, ZDHHC9, ZFAND5, ZHX1, ZMAT1, ZMYM1, ZMYM5, ZNF107, ZNF12, ZNF155, ZNF165, ZNF20, ZNF200, ZNF213, ZNF215, ZNF223, ZNF225, ZNF260, ZNF267, ZNF283, ZNF311, ZNF345, ZNF425, ZNF438, ZNF462, ZNF483, ZNF493, ZNF527, ZNF532, ZNF547, ZNF565, ZNF57, ZNF577, ZNF596, ZNF598, ZNF607, ZNF611, ZNF614, ZNF616, ZNF701, ZNF774, ZNF792, ZNF800, ZNF830, ZNF92, ZNHIT6, ZNRD2

Column: ncomms3977-s2.xlsx-Sheet_1-Supplementary_Data_1
Caption: Supplementary Data 1Genes that are upregulated = 5-fold in A2780-p181a cells compared to their A2780-pBABE control cells. Genes in the table are labelled by gene name and Refseq #
Genes (24): ANK2, CDH2, CORIN, CPT1A, EMP1, ERMP1, FAXDC2, FHL1, LYPD6B, MECP2, MGMT, MMRN1, MTMR11, NEO1, PPIC, RAB3C, SCML1, SCN9A, SLC44A1, SPOCK2, STMN1, SV2A, TDRD3, THY1
